Source: Rummagene, which extracts columns of genes from supplementary tables. Genes are given as human symbols even where the study used another organism, and not in the table's order.

Genes (5): APOC3, ACOX1, CALM1, SOD1, RPS6
Column: 12953_2016_109_MOESM2_ESM.docx-0-Gene_name

Genes (73): ARPC5, DBI, SF3B1, YBX1, MYO18A, NLRP6, MYH4, GAPVD1, DDX21, DHX9, SSB, TBCA, HPD, CNPY3, ZBP1, JMJD6, CAT, CSNK1A1, RPL30, SOD1, MACROH2A1, HNRNPU, BHMT, H2AC20, RPL10A, TOP2B, ZFR, RPL5, TOP1, ACLY, APOC3, MRPS26, GALNS, FAH, TMX3, MYBBP1A, CDS2, RAD23A, DHX15, FMO1, ACOX1, ALDH1L1, RPL35A, ADAM10, SUPT16H, CRYM, TRMT1, SMARCA5, SELENBP1, RPL22, RAB9A, GNL1, ACSM4, SNRNP200, GALNT7, H1-3, LAMTOR1, NELFCD, HINT1, CFL1, H3C6, RPL10, GLRX, RPS6, AIMP2, PGK1, TXN2, TECR, AGPS, NARS1, H2AX, EIF1, ADH4
Column: 12953_2016_Article_109.nxml--Gene_symbol
Caption: abundance were grouped into eight classes based on putative functions: transcriptional and translational regulation (**4**)  List of differentially expressed proteins in small intestinal mucosal samples from treatment group and control groupSNRNP200RPS6RAD23ASUPT16HADAM10TRMT1DHX9TOP1SSBTOP2BNARSHIST1H3EYBX1H2AFYRPL5ZFRMRPS26NELFCDDHX15SMARCA5MYBBP1ARPL35AH2AFXSF3B1LOC100622412RPL10ADDX21RPL30RPL10RPL22GNL1HNRNPUHIST1H1DTBCALOC100512448EIF1HIST2H2ACTXN2CATGLRXTECRTRXTMX3FMO1SOD1SLA-1NLRP6AIMP2DAIGALNSgzmHCNPY3PGK1ACOX1ALDH1L1ADH4ACLFAHJMJD6GALNT7HPDAGPSDBIAPOC3CFL1ARPC5RAB9AHINT1ACSM4CDS2BHMTGAPVD1SELENBP1MYH4MYO18ACRYMLAMTOR1CSNK1A1Csnk2b

Paper: PMC5223414
